Paper: PMC10212979 (part 4 of 5)
Gene lists read by software from the paper's tables and supplementary files (Rummagene). Names were converted to human gene symbols, whatever the organism studied; row order is not kept.

Column: mmc5.xlsx-M1-gene
Caption: seen in M2, M3, and M4 which represent intestinal epithelial barrier at remission stage (**Table S4**)  Table S4. Gene module analysis of GSE75214, related to Figures 2 and S3
Genes (755): ABCC9, ACBD3, ACKR3, ACOT9, ACSL1, ACTN1, ADA, ADAM12, ADAM8, ADAMTS2, ADAMTS5, ADAMTS6, ADAMTS9, ADARB1, ADCY4, ADCY7, ADM, ADPRH, AGPAT4, AIDA, AIM2, AKIRIN2, ALDH1L2, ALOX5, ALOX5AP, ALPL, ANGPT2, ANGPTL2, ANK1, ANKRD44, ANP32E, ANXA1, ANXA5, ANXA6, APBA2, APBB1IP, APH1B, APLNR, APOBEC3G, APOL3, APOL4, AQP9, ARHGAP15, ARHGAP23, ARHGAP24, ARHGAP25, ARHGAP29, ARHGAP9, ARHGDIB, ARHGEF3, ARHGEF6, ARID5A, ARL3, ARL4C, ARMCX2, ARSG, ASCC3, ASPH, ATM, ATP10D, ATRX, BACE1, BAG2, BASP1, BATF, BBX, BCL2A1, BCL6, BGN, BHLHA15, BHLHE40, BLVRA, BMAL2, BMPR2, BTN2A2, C1R, C1S, C2CD4A, C3AR1, C4BPA, CADM1, CALCRL, CALU, CASP4, CAV1, CBFB, CBL, CCAR1, CCDC3, CCDC69, CCL18, CCL4, CCR1, CCR2, CD163, CD247, CD274, CD300A, CD34, CD38, CD40, CD44, CD55, CD59, CD82, CD84, CD86, CD93, CD99L2, CDC25B, CDC27, CDC50A, CDH11, CDH3, CDH5, CDK14, CDV3, CEACAM21, CEACAM4, CEBPB, CEP128, CEP135, CEP19, CEP97, CFLAR, CFP, CHI3L1, CHI3L2, CHN1, CHRDL2, CHST11, CHST15, CHST2, CHSY1, CLCN4, CLDN1, CLEC14A, CLEC2B, CLEC4A, CLEC4D, CLEC4E, CLEC7A, CLSTN3, CMTM7, CNN2, COL18A1, COL1A2, COL4A1, COL4A2, COL5A2, COL8A1, CPEB4, CPNE5, CPXM1, CR1, CSF2RB, CSF3R, CSGALNACT1, CTHRC1, CTLA4, CTSB, CTSC, CTSH, CTSK, CXCL1, CXCL10, CXCL11, CXCL2, CXCL3, CXCL5, CXCL6, CXCL9, CXCR1, CXCR2, CXCR4, CYBB, CYLD, CYP7B1, CYSLTR1, CYTH4, CYTIP, CYYR1, DAPP1, DCBLD1, DDB2, DDIT4, DEGS1, DENND3, DERL3, DNAJB9, DNAJC10, DOC2B, DOCK11, DOCK2, DOCK4, DOCK8, DOCK9, DOK2, DOK3, DPY19L1, DRAM1, DRC9, DUSP10, DUSP4, DYNC1LI1, DYSF, DZIP1L, EAF2, EBF1, EDNRA, EGFL6, EHD3, ELL2, ELMO1, ELOVL5, ENG, ENPP2, ENTPD1, EPHB1, ERG, ERLEC1, ERRFI1, ETS1, EVI2B, EXOC2, EXOC6, FADS1, FADS2, FAM110B, FAM167A, FAM167B, FAP, FAT4, FBN1, FBXW7, FCER1G, FCGR3A, FCHSD2, FCN1, FCN3, FCRL5, FERMT2, FEZ1, FFAR2, FGFR1OP2, FGR, FIBIN, FJX1, FKBP11, FLI1, FLT1, FMNL3, FNDC3A, FNDC3B, FOXQ1, FPR1, FPR2, FRY, FTSJ1, FUT8, FYN, FZD4, G0S2, GAB3, GALNT2, GBP5, GIMAP2, GIMAP4, GIMAP8, GJA4, GJA5, GLCCI1, GLIPR1, GLT1D1, GMFG, GNA15, GNB5, GNLY, GOLT1B, GPCPD1, GPR155, GPR176, GPR65, GPRC5B, GPX7, GPX8, GRHL1, GRK5, GYG1, GZMB, HAPLN3, HAVCR2, HCAR3, HCK, HCLS1, HDAC7, HECW2, HEG1, HELB, HERPUD1, HHEX, HIF1A, HIP1, HIVEP2, HK3, HM13, HOXB2, HS3ST3A1, HSD11B1, HSPA13, ICAM1, ICOS, IDO1, IFFO1, IFFO2, IFI16, IFI30, IFI6, IFITM1, IFITM2, IFITM3, IFNAR2, IFNG, IGDCC4, IGFBP5, IGSF6, IKBIP, IKZF1, IKZF3, IL12RB1, IL13RA2, IL15RA, IL18R1, IL1B, IL1RN, IL21R, IL23A, IL2RA, IL2RB, IL3RA, IL5RA, IL6, IL6ST, IL7R, INHBA, INPP4A, INPP5D, IQSEC1, IRAK3, IRF4, ISG20, ITGAM, ITGAX, ITGB2, ITPR1, JAK1, JAK3, JAKMIP1, JAZF1, KATNAL1, KBTBD2, KCNA2, KCNAB2, KCNJ15, KCNN3, KIF26B, KIF3A, KLF7, KLHL3, KLK10, KMO, KRT7, KYNU, LAG3, LAMC1, LAMP3, LATS2, LAX1, LAYN, LBH, LCP1, LCP2, LDB2, LILRB4, LIMS1, LIPG, LMAN1, LMO2, LOXL1, LOXL2, LPCAT1, LRP8, LRRC25, LRRC8A, LRRC8C, LRRK2, LSAMP, LTBP2, LUM, LY6E, LY96, LYST, MACF1, MADCAM1, MAGED2, MAGEH1, MAK, MALT1, MAN1A2, MAP2K1, MAP3K12, MAP3K8, MBNL2, MCAM, MCL1, MDFI, MEI1, MEOX2, MFAP2, MLKL, MMP10, MMP12, MMP14, MMP3, MMP7, MMP9, MMRN1, MMRN2, MNDA, MOSPD2, MPDZ, MPHOSPH9, MR1, MSC, MSI2, MSL3, MSN, MTDH, MTHFD2, MTMR6, MYCBP2, MYO1F, MYO5A, MZB1, NAMPT, NBEAL2, NBN, NCF2, NCKAP1L, NCOA7, NDST2, NFE2, NFKB2, NFKBIZ, NKG7, NLRC4, NLRP7, NNMT, NOD2, NOX4, NPL, NRP1, NRP2, NRROS, NUAK1, NUS1, NXPE3, OAS2, OAZ2, OLFML2B, ORAI2, OSBPL3, OSBPL8, OSM, OTUB2, PACS1, PADI4, PALMD, PANX1, PAPLN, PAPSS1, PARP8, PARVB, PCBP3, PCDH17, PDE4B, PDGFRB, PDK1, PDLIM7, PDPN, PEAR1, PECAM1, PFKFB3, PGF, PGM3, PHF21A, PHLDA1, PHTF1, PI3, PIK3AP1, PIK3CG, PIM2, PIP4K2A, PITPNB, PLA1A, PLAU, PLCB1, PLCG2, PLEK, PLEKHF1, PLEKHG1, PLEKHO1, PLVAP, PLXNC1, PMEPA1, PML, PNOC, POLK, POU2AF1, PPM1K, PPP1R16B, PRDM1, PREX1, PRF1, PRKAR1A, PRKCH, PROK2, PSAT1, PTAFR, PTP4A3, PTPN1, PTPN12, PTPN13, PTPN7, PTPRC, PTPRE, PTPRG, PTPRM, QKI, RAB31, RAB36, RAB8B, RAC2, RAMP3, RAPGEF4, RASGRP1, RASGRP3, RASIP1, RASSF5, RBMS1, RBPMS, RCBTB1, RCSD1, RECQL, REL, RELT, RFTN1, RFX5, RGS18, RGS5, RHBDD1, RHOBTB1, RHOH, RHOJ, RHOQ, RILPL2, RIPK2, RND1, RNF115, RNF145, RNF149, RNF24, ROBO1, ROBO4, RORA, RPS6KA2, S100A12, S100A8, S100A9, S1PR1, S1PR4, SAMHD1, SAMSN1, SAV1, SBNO2, SDCCAG8, SDK1, SEC14L1, SEC63, SEL1L, SEL1L3, SELE, SELL, SELP, SELPLG, SEMA4D, SERPINA3, SERPINE1, SERPINI1, SETX, SFMBT2, SH2D3C, SH3BP5, SH3TC1, SIGLEC5, SIRPB2, SIRPG, SLA, SLAMF1, SLAMF6, SLAMF7, SLC11A1, SLC12A4, SLC15A3, SLC1A4, SLC23A2, SLC29A1, SLC2A3, SLC39A6, SLC41A1, SLC6A6, SLC7A11, SLC7A5, SLCO4A1, SLFN13, SLFN5, SNCAIP, SNN, SNTB2, SNX10, SNX20, SOCS1, SOCS3, SOD2, SORCS2, SP110, SPAG4, SPARCL1, SPATS2, SPCS3, SPHK1, SPI1, SPNS2, SPON2, SPP1, SRD5A3, SRGN, SRPX2, SSR1, ST3GAL1, ST3GAL2, ST3GAL5, ST8SIA4, STARD8, STAT2, STEAP4, STK4, STMN3, STX11, STX2, SULF1, SWAP70, SYNE1, SYT11, SYTL3, TACSTD2, TAGAP, TANK, TBC1D1, TBXAS1, TCF4, TCN1, TDO2, TESC, TG, THBD, THBS2, THEMIS2, THY1, TIE1, TIFA, TIMP1, TIMP2, TLR1, TLR2, TLR4, TLR8, TMC6, TMEM106A, TMEM154, TMEM165, TMEM184B, TMEM204, TMEM45A, TMTC1, TNFAIP1, TNFAIP3, TNFAIP8, TNFRSF9, TNFSF13B, TNIP3, TP53INP1, TPM4, TPST2, TRAM1, TRAM2, TREM1, TRERF1, TRIB2, TRIM22, TRPS1, TRPV2, TSC22D3, TSHR, TSHZ2, TSPAN18, TSPAN5, TSPAN9, TTC7B, TTYH3, TXLNB, TXNDC15, UBASH3B, UBE2E2, UBE2H, UBE2J1, UBR1, UBXN4, UGGT1, UNC13D, USO1, USP32, USP48, VAMP5, VCAN, VMO1, VNN2, VOPP1, VRK2, VSIG1, VWA1, VWF, WAS, WDFY2, WIPF1, WTAP, XBP1, ZBP1, ZC3H12A, ZDBF2, ZEB1, ZHX2, ZNF385D, ZNF521, ZNF618

Column: mmc5.xlsx-M2-gene
Caption: seen in M2, M3, and M4 which represent intestinal epithelial barrier at remission stage (**Table S4**)  Table S4. Gene module analysis of GSE75214, related to Figures 2 and S3
Genes (307): ABCD3, ABHD11, ACOT8, ADAP1, ADCY6, ADD3, ADH1C, AFG3L2, AGBL5, AGFG2, AKAP1, AKAP7, ALAD, ALDH5A1, ANKMY2, ANO5, AP1M2, ARHGAP44, ARHGEF16, ARHGEF9, ARMC7, ASH2L, ATG4B, ATG4D, ATP2C2, ATPAF1, BAHD1, BAIAP3, BCS1L, BDH1, BECN1, BLCAP, BRPF3, BTBD2, C15orf61, C1orf21, CALCOCO2, CAMK2N1, CAPN5, CBLC, CC2D1A, CCNJL, CD164, CDK16, CDS1, CDX1, CFDP1, CFTR, CHCHD10, CHKA, CLDN3, CLIP2, CLUH, CMTM4, CNNM2, CNNM4, CNPPD1, CNTN3, COX10, COX4I1, COX5A, COX5B, COX6C, CRYBA2, CRYZL1, CS, CTSA, DACT2, DAGLA, DCXR, DDAH1, DNAJA3, DNAJC11, DTX4, ECH1, ECI1, EIF3K, ELMO3, ENDOG, ENTPD5, ENTREP2, EPB41L1, EPB41L4B, ERBB2, ETFA, ETHE1, F2RL1, FAAH, FASTKD1, FGFR3, FRAT2, FUCA1, FZD5, GALNT12, GDE1, GIT1, GPBP1L1, GPR39, GRAMD4, GSTZ1, GTF3C2, HEPACAM2, HIGD1A, HMGCL, HMGCS2, HNF1B, HNMT, HOOK1, HOXA3, HR, HSD11B2, IGF2BP2, IGSF3, IGSF8, IGSF9, IHH, IP6K2, IRF2BP2, IRF6, KIF1C, KLF5, KLHL12, KLHL36, KLK1, KRTCAP3, LCMT1, LGALS4, LIPC, LLGL2, LSR, MACROD1, MAP7, MAPKAPK5, MARVELD2, MAVS, MDH2, MED9, METRN, MICAL3, MIER3, MINK1, MLLT3, MMP15, MNX1, MPL, MPND, MRPL12, MRPL14, MRPL21, MRPS22, MRPS25, MRPS5, MRPS9, MRRF, MYO10, MYO1D, NCKIPSD, NDRG2, NDUFA10, NDUFA5, NDUFA6, NDUFB7, NDUFB8, NDUFB9, NDUFS3, NDUFV1, NEDD4L, NHSL3, NOL12, NOSIP, NR2F6, OAF, OCRL, OSBP, OVOL2, P4HTM, PAK4, PCBD2, PCDH1, PDCD4, PDHA1, PEX11A, PFKL, PGAP3, PGM1, PLEKHG6, PLEKHJ1, PLXNA2, PLXNB1, PNPLA4, POLR2F, POMT1, PPARG, PPARGC1B, PPP1R1B, PRADC1, PRKCSH, PROC, PTP4A1, PTPN21, PTPRF, PXMP2, QPRT, RAB11FIP1, RAB40C, RAPGEFL1, RAVER2, RMND5A, RNASE1, RPIA, RPP14, RPP25, RPS6KA6, RUSC1, SACK1F, SCAP, SCN9A, SELENBP1, SEMA4G, SERINC2, SETD3, SFXN4, SGK2, SH3BGRL2, SHD, SHROOM1, SIAE, SIRT3, SIRT5, SLC22A23, SLC25A10, SLC25A23, SLC25A4, SLC26A2, SLC29A2, SLC35F2, SLC44A3, SLC4A4, SLC67A2, SLC9A1, SMPDL3B, SNX7, SORBS3, SPATA2, SPINT1, SPIRE2, SPPL2B, SPPL3, SPR, SSH3, STAP2, STARD10, STK38, SUCLG2, SYTL2, TCEA3, TEF, TEX264, THNSL1, THRB, THSD4, TMC4, TMCO1, TMEM127, TMEM129, TMEM14B, TMEM14C, TMEM168, TMEM171, TMEM59, TMEM63B, TMEM98, TMT1A, TPRG1L, TRPM4, TRPM6, TSEN54, TST, TTC19, TTR, TUSC1, TXN2, TYSND1, UBE2Q1, UQCC1, UQCR11, UQCRC1, UQCRH, USP19, VIPR1, VTI1B, WASL, WDTC1, WNK2, WSCD1, ZBTB7A, ZDHHC23, ZNF219, ZNF326, ZNF395, ZNF57, ZNF576, ZNF600, ZNF629, ZNF696, ZNF704, ZNRF3

Column: mmc5.xlsx-M3-gene
Caption: seen in M2, M3, and M4 which represent intestinal epithelial barrier at remission stage (**Table S4**)  Table S4. Gene module analysis of GSE75214, related to Figures 2 and S3
Genes (165): A1CF, ABAT, ACAA1, ACADS, ACOT11, ACOX1, ACOX2, ACSF2, AK3, ALDH18A1, AMN, ANKH, ANKRD9, APLP2, APPL1, ARHGAP27, ASB13, B3GNT8, BAIAP2L2, BKGD, C19orf18, C6orf136, C9orf40, CAPN13, CATSPER2, CDHR5, CDK18, CDK20, CDKN2B, CENPV, CES2, CHAD, CHDH, CHPT1, CMBL, CNTFR, CPT1A, CRLS1, CYP2J2, CYP2R1, CYP2S1, CYP4F12, DEPDC7, DHRS1, DNAJC4, ECHDC2, EDN3, EIF4EBP2, EPHX2, EPN1, ESRRA, ETFDH, FAF1, FAH, FAHD1, FAM161B, FDX1, FMO5, GATA6, GBA2, GJB1, GNA11, GNG4, GOLT1A, GPX4, GRTP1, GUCA2B, HACL2, HADH, HADHA, HADHB, HECTD3, HSD17B11, HSD17B2, HSDL2, IDH3B, IL17RB, IQSEC2, ITPKA, KBTBD11, LPCAT3, LTK, MAOA, MARVELD3, MAST2, MBOAT7, MEP1A, MEST, MGAT4B, MIEF1, MRM1, MT1E, MT1F, MT1G, MT1H, MT1M, MT3, MTCH2, MYL5, MYO1A, NAPEPLD, NEURL4, NGEF, NHERF4, NIT1, NR5A2, NUDT9, OGG1, OPLAH, PARP16, PCK1, PDK2, PDSS1, PGRMC1, PHF7, PHLPP2, PKDCC, PMM1, POLR2H, PPP2R2D, REPS1, RETSAT, RNF128, ROGDI, RRAS2, RTKN, SCAF4, SEMA5A, SEPHS2, SH2B1, SLC16A5, SLC19A3, SLC22A5, SLC25A36, SLC25A5, SLC27A4, SLC30A10, SLC35D2, SLC35G1, SLC36A1, SLC39A5, SPG7, SSTR1, STRADB, SULT1A1, SULT1A2, TACO1, TMEM177, TNNC2, TOM1L1, TRAF4, TTC38, TUBAL3, UCKL1, USH1C, VDR, VIL1, VSIG10, YBX2, ZFP3, ZFP41, ZNF358, ZNF789, ZNF91, ZSWIM3

Column: mmc5.xlsx-M4-gene
Caption: seen in M2, M3, and M4 which represent intestinal epithelial barrier at remission stage (**Table S4**)  Table S4. Gene module analysis of GSE75214, related to Figures 2 and S3
Genes (144): ABCA2, ABCA8, ACAT1, ADAM22, ADCK2, AIFM3, AQP8, ATP2B1, BAG1, BCAT2, BEST2, BEST4, BSG, BTBD1, BZW2, CA1, CA7, CDHR1, CHRNA1, CKB, CLDN23, CLDN8, CLMN, CLN8, COG2, CPA6, CPM, CPNE2, CTDSPL, CWH43, CYCS, DCAF4, DEFB1, DGCR2, DSCAML1, EEF1G, EIF3F, EIF3L, ENDOD1, EPHX1, EXPH5, FAM162A, FAM168B, FAM171A1, FN3KRP, FOXA1, FOXD2, GFM1, GFOD2, GGT7, GLTP, GMNN, HAVCR1, HES1, HOXB5, ID3, IFT57, IMPA2, ING5, IVD, KLK3, LDHD, LETM1, LFNG, LRPPRC, LRRN2, LYRM7, MACROD2, MAZ, MLXIP, MMACHC, MMP28, MRPL15, MRPS30, MTX2, NDUFAF4, OTOP2, OXR1, PACS2, PADI2, PAQR5, PARS2, PCSK6, PDE6A, PLCD1, PLCD3, PLCE1, PLEKHG3, PNKD, PPP2R1A, PRDX6, PTGDR, PVR, PWWP2B, PYY, RAB40B, RIMKLA, RPL13, RPL15, RPL31, RPS3A, RPS6, SAMD13, SATB2, SEH1L, SERINC5, SLC16A9, SLC25A26, SLC26A6, SLC44A1, SLC9A2, SNX5, SPIB, SPINK2, SSU72, STARD7, STX3, SUDS3, SYT17, SYTL4, THG1L, TLCD1, TLE2, TLN2, TMEM141, TMEM44, TOP1MT, TP53I11, TRABD2A, TRAPPC6A, TSEN34, TTPA, UCK2, UGDH, UGP2, UNC5B, USP7, VSTM2A, WDSUB1, WNK4, ZBTB7C, ZDHHC7, ZNF320, ZNF613

Column: mmc5.xlsx-M5-gene
Caption: seen in M2, M3, and M4 which represent intestinal epithelial barrier at remission stage (**Table S4**)  Table S4. Gene module analysis of GSE75214, related to Figures 2 and S3
Genes (87): ADAR, ALDOB, APOL1, APOL2, APOL6, ATP6V1B2, B2M, BIRC3, BTN3A1, BTN3A2, BTN3A3, C2, CARD6, CASP1, CASP8, CBR3, CFB, CFI, CIITA, CLDN2, CXCR3, DHX58, DMBT1, DTX3L, EPSTI1, ETV7, FBXO6, GBP2, GBP4, HLA-DMA, IFI44, IFIH1, IFIT2, IFIT3, IFIT5, IFNGR1, IL15, INPP4B, IRF1, IRF9, JAK2, KSR1, LAP3, LGALS8, LMO4, LPGAT1, LPIN1, LPL, LYN, MCFD2, MX1, NLRC5, NMI, OLFM4, PARP14, PARP9, PHF11, PLEKHS1, PSMB9, REG1A, REG1B, REG3A, REG4, RNF213, SAMD9L, SEC24A, SEC24D, SLC25A37, SLC6A20, SP100, SPINK4, STAT1, STAT3, STIM2, STOM, TAP2, TGM2, TMPRSS3, TRAFD1, TRIM5, UBE2L6, USP18, VNN1, WDR44, XAF1, XRN1, ZNFX1

Column: mmc5.xlsx-M6-gene
Caption: seen in M2, M3, and M4 which represent intestinal epithelial barrier at remission stage (**Table S4**)  Table S4. Gene module analysis of GSE75214, related to Figures 2 and S3
Genes (34): ADAM9, ALDH1A2, ART3, ASRGL1, ASS1, ATP2C1, BACE2, C4BPB, CASP10, CASP5, CATSPERB, CYP4X1, DUOX1, DUOX2, DUOXA2, EPB41L2, GABRP, GLYATL1, GMPR, KCND3, KDELR3, LCN2, LYPD5, MATCAP2, NOS2, PDZK1IP1, PF4, PKP4, PSMB2, SAA1, SLC28A3, SLC6A14, STS, TPK1

Column: mmc8.xlsx-CT_colonocytes-Unnamed_0
Caption: expression pattern of these 10 genes in inflamed and non-inflamed samples (Figure 3C and **Table S7**)  Table S7. Differential marker genes on the individual cell types between inflamed and non-inflamed samples in GSE116222, related to Figures 3 and S4
Genes (675): AAMDC, ABCB1, ABCG2, ABHD17C, ABHD2, ABHD3, ACAA1, ACADS, ACOT8, ACVRL1, ADAM9, ADAR, AGPAT2, AK1, AKR1B10, AKR1C3, ALDOB, ALKBH7, AMN, ANGPTL4, ANKRD36C, ANPEP, ANTKMT, ANXA1, AP2S1, APIP, APOBR, APOL1, APOL2, APOL6, APRT, AQP7, AQP8, AREG, ARF5, ARFGAP3, ARHGEF16, ARL14, ARL6IP1, ASPH, ASS1, ATF3, ATF4, ATP10B, ATP1B1, ATP5F1C, ATP5F1E, ATP5MC1, ATP5MC2, ATP5MC3, ATP5ME, ATP5MF, ATP5MG, ATP5MJ, ATP5MK, ATP5PD, ATP5PF, ATP5PO, ATP8B1, AVPI1, B4GALNT3, B4GALT1, BACE2, BAD, BAG1, BAIAP2L1, BATF2, BAZ2B, BHLHE40, BIRC3, BLVRB, BSG, BTF3, C12orf75, C19orf53, C4BPB, CA1, CA12, CA2, CALM3, CAP1, CARD16, CARHSP1, CASP1, CASP10, CASP5, CASP7, CASP8, CAST, CCL20, CCL28, CCNG2, CCNI, CD14, CD177, CD55, CD74, CD9, CDC42EP5, CDC42SE2, CDCP1, CDH1, CDHR2, CDHR5, CDIPT, CDV3, CDX1, CEACAM1, CEACAM5, CEACAM6, CEBPD, CFDP1, CHCHD10, CHCHD2, CHP2, CIAO2B, CISD3, CKB, CLCA4, CLDN23, CLIC5, CLSTN1, CMBL, CMPK1, COA3, COL17A1, COPS9, CORO2A, COX14, COX4I1, COX5A, COX5B, COX6A1, COX6C, COX7A2, COX7B, COX7C, CPEB4, CRIP1, CSNK2B, CTNNA1, CTNND1, CTSA, CTSS, CTTNBP2NL, CUTA, CXCL1, CXCL2, CXCL3, CYB5A, CYBA, CYC1, CYCS, DBI, DCXR, DDAH2, DDIT3, DDRGK1, DDT, DDX60, DEFB1, DEFB4A, DENND2B, DMBT1, DNAJB1, DNAJC15, DPM3, DPY30, DSG2, DST, DTX3L, DUOX2, DUOXA2, DUSP23, DYNLL1, DYNLRB1, EBP, ECH1, ECHS1, EEF1B2, EEF2, EGLN3, EGR1, EHBP1L1, EIF1, EIF1B, EIF3K, EIF5A, ELOC, ENY2, EPB41L2, EPS8L1, ERAP2, ERBIN, ERO1A, ETHE1, F11R, FABP2, FABP5, FAM120A, FAM162A, FAU, FBXO32, FCGBP, FCGRT, FDPS, FDX1, FIS1, FKBP1A, FRYL, FTH1, FTL, FUT2, FUT3, GADD45B, GBP1, GBP2, GBP3, GCC2, GCNT3, GK, GMDS, GOLM1, GPA33, GPX1, GPX2, GPX4, GSDMD, GSKIP, GSN, GUCA2A, GUCA2B, H2AZ1, HAS3, HEBP1, HELZ2, HEPH, HHLA2, HIF1A, HIGD2A, HINT2, HK2, HLA-DMA, HLA-DPA1, HLA-DQB1, HLA-DRA, HLA-DRB1, HLA-DRB5, HLA-E, HLA-F, HM13, HMCN2, HMGA1, HMGCS2, HMOX2, HNRNPH1, HSD17B11, HSD17B2, HSP90AB1, HSPA1A, HSPA1B, HSPA8, HSPB1, HSPE1, ID3, IDI1, IDO1, IFI35, IFITM1, IFITM2, IFITM3, IFNGR1, INF2, INO80C, INSIG1, IRF1, ISG15, ISG20, ITGA2, ITGA6, ITGB1, ITGB4, ITGB6, ITPR3, JOSD1, KIAA1217, KRT10, LAD1, LAMTOR2, LAMTOR4, LCMT1, LCN2, LDHA, LGALS2, LGALS4, LHFPL2, LITAF, LPGAT1, LRP1, LRRFIP1, LYPD8, LYZ, MAL2, MAPK6, MCRIP2, MDH2, MDK, MGST3, MICOS10, MICOS13, MIEN1, MKKS, MPLKIP, MPST, MRPL21, MRPL34, MRPL41, MRPS11, MRPS34, MSMO1, MT-ND4L, MT1E, MT1F, MT1G, MT1H, MT1M, MT1X, MT2A, MUC1, MUC12, MUC13, MUC4, MUC5B, MXI1, MYH14, MYO15B, MYO1E, MYO6, MYO7B, NAA38, NACA, NAMPT, NCOA7, NCOR1, NDUFA1, NDUFA11, NDUFA2, NDUFA3, NDUFA6, NDUFAB1, NDUFB1, NDUFB10, NDUFB11, NDUFB2, NDUFB3, NDUFB4, NDUFB7, NDUFB9, NDUFC1, NDUFS5, NDUFS6, NDUFS8, NDUFV1, NEU1, NFKBIZ, NICOL1, NLRC5, NOP10, NOP53, NOS2, NPEPPS, NT5C3A, NUB1, NUPR1, NUTF2, OAF, OCEL1, OCIAD2, OLFM4, OST4, P4HB, PADI2, PAQR8, PARM1, PARP14, PARP9, PCBD1, PCBP1, PCK1, PDCD6IP, PDE4C, PDIA3, PDIA4, PDLIM1, PDLIM2, PDP1, PDZK1IP1, PEBP1, PFDN5, PFKFB3, PFKP, PGLS, PHLDA1, PHLDA2, PI3, PITPNM1, PKIB, PKM, PLA2G2A, PLAAT4, PLCD1, PLEC, PLS1, PLSCR1, PLXNB2, PML, PMM1, PNKD, PNRC1, POLE4, POLR2F, POLR2H, POLR2J, POLR2K, POLR2L, PPIA, PPP1R14A, PPP1R15B, PRAP1, PRDX2, PRDX6, PRR15, PRR15L, PRRC2C, PRSS22, PRSS8, PSMB3, PSMB9, PSME2, PTPRR, PXMP2, PXN, QSOX1, RAB5C, RABAC1, RACK1, RALB, RASSF7, RBM47, REG1A, RETREG1, RFK, RNASEH2C, RNF145, RNF19A, RNF213, RNF5, RPL10, RPL10A, RPL11, RPL12, RPL13A, RPL14, RPL15, RPL17, RPL18, RPL19, RPL21, RPL22, RPL23A, RPL24, RPL26, RPL27, RPL27A, RPL29, RPL3, RPL30, RPL31, RPL32, RPL34, RPL35, RPL35A, RPL36, RPL36A, RPL37, RPL37A, RPL38, RPL39, RPL41, RPL6, RPL7, RPL7A, RPL8, RPL9, RPLP0, RPLP1, RPLP2, RPS10, RPS12, RPS13, RPS14, RPS15A, RPS17, RPS18, RPS19, RPS19BP1, RPS2, RPS21, RPS23, RPS24, RPS25, RPS26, RPS27, RPS27A, RPS28, RPS29, RPS3, RPS3A, RPS4X, RPS5, RPS6, RPS7, RPS8, RPS9, RRBP1, S100A11, S100P, SAA1, SAA2, SAMD9, SAMD9L, SAT1, SCNN1A, SDC1, SDC4, SDCBP, SDHB, SELENBP1, SELENOH, SELENOK, SELENOP, SELENOW, SEMA3C, SERPINA1, SERPINB6, SERTAD1, SF3B5, SFN, SHARPIN, SHD, SHFL, SHROOM1, SLC16A1, SLC16A3, SLC16A9, SLC25A37, SLC25A39, SLC25A5, SLC25A6, SLC26A2, SLC2A13, SLC35A3, SLC37A1, SLC39A4, SLC39A5, SLC40A1, SLC44A4, SLC51A, SLC51B, SLC5A1, SLC6A14, SLC6A8, SLCO2A1, SLIRP, SLPI, SMDT1, SMIM5, SNRPD2, SOD2, SORD, SOWAHC, SP1, SPATS2L, SPINK1, SPTBN1, SRI, SRSF2, SSNA1, ST14, ST3GAL1, STAT1, STAT3, STK24, STOM, STOML2, SULT1A1, SULT1A2, SURF1, TAGLN2, TAP1, TAPBP, TAX1BP3, TCF7L2, TDP2, TFF1, TFF3, TFG, TGM2, TIMM13, TIMM8B, TIMP1, TIMP2, TLCD2, TM9SF3, TMA7, TMC5, TMCO1, TMEM14C, TMEM160, TMEM165, TMEM256, TMEM59, TMIGD1, TMPRSS2, TMSB10, TMT1B, TNFAIP3, TNFRSF12A, TNFSF10, TNIP3, TNNC2, TOMM7, TP53I3, TPM4, TPPP3, TPRN, TRIM31, TRIM40, TRIR, TST, TSTD1, TTC22, TUBA1C, TUBA4A, TUBB4B, TUFM, TXN, TYMP, UBE2A, UBE2L6, UBR2, UNC13D, UQCC3, UQCR10, UQCRH, UQCRQ, UXT, VEGFA, VSIR, VWA1, WDR83OS, WFDC2, XAF1, XDH, XIAP, XRN1, YBX1, YPEL2, YWHAZ, ZBP1, ZG16, ZG16B, ZNF292, ZNF706, ZNFX1

Column: mmc8.xlsx-T_cells_Mast_cells-Unnamed_0
Genes (129): ADAM19, ANKRD12, ANKRD37, AREG, ATP1B3, AUTS2, BATF, BBLN, BHLHE40, BIRC3, CAPG, CCL20, CCL4, CCL4L1, CCL5, CD160, CD2, CD27, CD3G, CD6, CD69, CD74, CD96, CFLAR, CLDN3, CLDN4, CMTM6, CSRNP1, CST3, CTLA4, CTSW, CXCR4, CYLD, DNPH1, EGR1, ETS1, FABP1, FAM53C, FCER1G, FOS, FOSB, FOSL2, FURIN, GABARAPL1, GADD45B, GIMAP7, GTF3C1, GUCA2A, HLA-DRA, HOPX, HSPA5, IER2, IGFLR1, IL2RA, INSIG1, ISCU, JUNB, KIR2DL4, KLF6, KLRC2, LCN2, LDHB, LDLRAD4, LGALS1, LIMA1, LTB, LYST, MAF, MAFF, MAP3K8, MATK, MLF1, MSH3, MT-ND4L, MT-ND6, MT2A, MYADM, MYCBP2, NDUFV2, NFAT5, NFKB2, NINJ1, NR4A2, NR4A3, PAG1, PHLDA1, PIK3R1, PPP1CC, PRMT9, PTGER4, PTPN7, RALGAPA1, RBPJ, RELB, RGS1, RHOG, RNF19A, RORA, S100A4, S1PR4, SATB1, SDCBP, SERTAD1, SLA2, SMAP2, SMCO4, SNX9, SPOCK2, SPRY1, STX11, TANK, TAP1, TNFRSF18, TNFRSF4, TNFRSF9, TNIP1, TSPYL2, TUBA1A, TUBB4B, TYROBP, UCP2, VPS37B, XCL1, XCL2, YPEL5, ZFP36, ZFP36L2, ZNF331, ZNF706

Column: mmc8.xlsx-Goblet_cells-Unnamed_0
Genes (124): ADIRF, ANXA4, AREG, ASPH, ASRGL1, ASS1, B2M, BACE2, CA1, CALM3, CASP1, CCL20, CD74, CDC42EP5, CEACAM5, CEACAM6, CKB, CLTB, CREB3, CRIP1, CXCL1, CXCL8, DDIT3, DUOX2, EDN1, EGR1, FABP1, FABP5, FDPS, FFAR4, FKBP11, FOS, FOSB, GDF15, GFUS, GLRX, GMDS, GPX2, GSDMD, GUCA2A, GUCA2B, GUK1, HES1, HLA-B, HLA-C, HLA-DMA, HLA-DPA1, HLA-DRA, HLA-DRB1, HLA-DRB5, HLA-E, HLA-F, HMGCS2, HSPA6, ID1, ID2, ID3, IFI27, IFI6, IFITM2, IFITM3, ISG15, ISG20, ITLN1, JOSD2, JUNB, LCN2, LDHA, LMAN1, LYZ, MT-ND4L, MT1G, MT1X, MUC1, MUC5B, MYDGF, NUCB2, NUPR1, OCIAD2, OLFM4, P4HB, PARM1, PDIA3, PDZK1IP1, PI3, PLA2G2A, PLAC8, PPIC, PRAP1, PRDX4, PSMB8, PSMB9, PSME1, PSME2, RABAC1, RARRES2, RBCK1, REG1A, REG4, RNASE1, S100A13, SEC11C, SELENBP1, SELENOP, SERPINA1, SLC44A4, SLC50A1, SMIM14, SOD1, SOX4, SPINK4, SSR3, TAP1, TFF1, TIMP1, TMC5, TMED10, TMED2, TNFSF10, TSPAN1, TSPAN13, UBE2L6, WARS1, ZG16B

Column: mmc8.xlsx-Undifferentiated_1-Unnamed_0
Genes (148): ADH1C, ADIRF, ANXA4, AREG, ASS1, B2M, BACE2, BNIP5, CA1, CALM3, CASP1, CCDC167, CCDC88B, CCL20, CCL28, CD74, CEACAM5, CEACAM6, CEACAM7, CEBPD, CHP2, CKB, CLDN4, CRIP1, CXCL1, CXCL3, DDIT3, DMBT1, DUOX2, DUOXA2, EDN1, EGR1, ERAP2, FABP1, FABP5, FCGBP, FCGRT, FDPS, FOSB, FXYD3, GDF15, GFUS, GLRX, GMDS, GPX2, GPX4, GSDMD, GUCA2A, HK2, HLA-B, HLA-C, HLA-DMA, HLA-DPA1, HLA-DPB1, HLA-DQB1, HLA-DRA, HLA-DRB1, HLA-DRB5, HLA-E, HLA-F, HMGCS2, HMGN2, HSPA6, IFI27, IFITM2, IFITM3, IRF1, ISG15, JUND, KLF4, LCN2, LDHA, LDHB, LIPH, LYZ, MDK, MT-ND3, MT-ND4L, MT1E, MT1F, MT1G, MT1M, MT1X, MT2A, MUC1, MUC4, MUC5B, MYH14, NOP53, NUPR1, OLFM4, PADI2, PDZK1IP1, PHLDA2, PI3, PKM, PLA2G2A, PLAC8, PLIN3, PRAP1, PSMB8, PSMB9, PSME1, PSME2, QTRT1, REG1A, RNF213, RPL17, RPL31, RPL36A, RPS21, RPS28, RPS29, S100A9, S100P, SAA1, SCD, SCNN1A, SEC61A1, SELENBP1, SELENOP, SERPINB6, SLC25A37, SLC26A2, SLC40A1, SLC44A4, SOD1, SPINK1, SPINK4, SPINK5, SQSTM1, STAT3, SYNGR2, TAP1, TAPBP, THBS1, TIMP1, TLE4, TMC5, TMEM54, TNFSF10, TNIP3, TOMM7, TRABD2A, TUBB4B, TYMP, UGT2B17, ZG16B

Column: mmc8.xlsx-Undifferentiated_2-Unnamed_0
Genes (123): ADH1C, ADIRF, AREG, ARL14, ASRGL1, ASS1, ATF3, B2M, BNIP5, BTG2, CCL20, CD74, CEACAM5, CHP2, CKB, CLDN3, CLDN4, DMBT1, DUOX2, DUOXA2, EDN1, EGR1, FABP1, FABP5, FCGRT, FDPS, FN1, FOS, FOSB, GADD45GIP1, GDF15, GFUS, GMDS, GMNN, GPX2, GSDMD, GUCA2A, H2AJ, HBEGF, HERPUD1, HES1, HLA-A, HLA-B, HLA-C, HLA-DMA, HLA-DPA1, HLA-DPB1, HLA-DQB1, HLA-DRA, HLA-DRB1, HLA-DRB5, HLA-E, HLA-F, HMGCS2, HSPA6, HSPB1, ID3, IFI27, IFI6, IFITM2, IFITM3, IGFBP2, ISG15, ITLN1, JUNB, JUND, KLF4, KLF6, KLK1, LCN2, LDHA, LGALS3, LIPH, LYZ, MT-ND4L, MT1E, MT1F, MT1G, MT1M, MT1X, MT2A, MTDH, MUC1, MUC4, MUC5B, MYADM, NCOA7, NFKBIA, OLFM4, PHLDA2, PI3, PLA2G2A, PLAAT4, PRAP1, PSMB10, PSMB8, PSMB9, PSME1, PSME2, RAB11FIP1, RARRES2, REG1A, RPL36A, RPL39, S100A9, SAA1, SCD, SLC44A4, SOD1, SOD2, SPINK4, SQSTM1, TAP1, TAPBP, THBS1, TLE4, TMC5, TNFSF10, TYMP, UBE2L6, UGT2B17, ZFAND2A, ZG16B

Column: mmc8.xlsx-Colonocytes-Unnamed_0
Genes (412): ABCB1, ABHD2, ACADS, ADAM9, ADAR, ADH1C, ADIRF, AHNAK, ALKBH7, AMN, ANXA1, ANXA4, APIP, APOL1, APOL2, APOL6, APRT, AQP8, AREG, ARL2, ARL6IP4, ARL6IP5, ASS1, ATF3, ATP5F1E, ATP5MC1, ATP5MC2, ATP5ME, ATP5MF, ATP5MJ, ATP5MK, ATP5PD, ATP5PO, ATP8B1, AURKAIP1, B2M, B4GALNT3, B4GALT1, BACE2, BAD, BAG1, BIRC3, BNIP5, BOLA3, BTG2, C19orf53, C4BPB, CA1, CALM3, CAP1, CARD16, CASP1, CASP10, CASP5, CASP8, CCL20, CCL28, CD14, CD55, CD74, CDA, CDHR1, CDHR2, CDX2, CEACAM1, CEACAM5, CEACAM6, CEACAM7, CHCHD10, CHP2, CIAO2B, CISD3, CKB, CLCA4, CLIC5, CORO2A, COX14, COX4I1, COX5B, COX6A1, COX6C, COX7C, CRIP1, CSRP1, CST3, CTSA, CXCL1, CXCL2, CXCL3, CYC1, DCXR, DDAH2, DDIT3, DDT, DGAT1, DMAC1, DMBT1, DSG2, DST, DUOX2, DUOXA2, DYNC1H1, ECH1, EEF1B2, EEF1D, EGR1, EHBP1L1, EHF, EIF3K, EMP1, EPSTI1, ERAP2, FABP5, FAU, FCGBP, FCGRT, FERMT1, FFAR4, FKBP4, FLNB, FUT2, FXYD3, GBP1, GBP3, GCC2, GCNT3, GFUS, GMDS, GPX1, GPX2, GPX4, GSDMD, GSKIP, GSN, GUCA2A, H4C3, HINT2, HK2, HLA-B, HLA-DMA, HLA-DPA1, HLA-DRA, HLA-DRB1, HLA-DRB5, HLA-E, HLA-F, HM13, HMCN2, HMGCS2, HPGD, HSP90AB1, HSPA1A, HSPA1B, HSPA8, HSPB1, HSPE1, IFI27, IFITM2, IFITM3, IL17RE, IL18, IRF1, ISG15, ISG20, ITGA6, ITGB1, ITGB4, KLF3, LAD1, LAMTOR4, LCN2, LDHA, LGALS2, LGR4, LYZ, MAFB, MDK, ME1, MED16, MICOS13, MIDN, MKKS, MRPL12, MRPL21, MRPL34, MRPL41, MRPS11, MRPS12, MRPS33, MRPS34, MST1R, MT-ND4L, MT1E, MT1F, MT1G, MT1H, MT1M, MT1X, MT2A, MTLN, MUC1, MUC12, MUC4, MUC5B, MXD1, MYH14, MYO15B, NACA, NAMPT, NAXE, NDUFA2, NDUFA3, NDUFA6, NDUFB1, NDUFB10, NDUFB11, NDUFB2, NDUFB9, NDUFS5, NDUFS8, NDUFV1, NDUFV3, NFKBIZ, NOP53, NR2F6, NT5C3A, OAF, OAS1, OLFM4, P4HB, PADI2, PARP14, PCBP1, PDCD6IP, PDZK1IP1, PERP, PHB1, PHLDA2, PI3, PIM3, PKP2, PLA2G2A, PLAAT4, PLAC8, PLEC, PLIN3, PLS1, PLXNB2, PNKD, POLR2I, POLR2J, PRAP1, PRDX1, PRDX2, PRR15L, PRSS8, PRXL2A, PSMB8, PSMB9, PSME1, PSME2, QSOX1, QTRT1, RAB11A, RBM47, REG1A, RIOK3, RNF145, RNF213, RPL10, RPL10A, RPL11, RPL12, RPL13A, RPL14, RPL15, RPL17, RPL18, RPL18A, RPL21, RPL22, RPL23A, RPL26, RPL27, RPL27A, RPL29, RPL3, RPL30, RPL31, RPL32, RPL34, RPL35, RPL35A, RPL36, RPL36A, RPL37, RPL37A, RPL38, RPL39, RPL41, RPL6, RPL7, RPL7A, RPL8, RPL9, RPLP0, RPLP2, RPS10, RPS12, RPS13, RPS14, RPS15A, RPS16, RPS17, RPS18, RPS19, RPS2, RPS20, RPS21, RPS23, RPS24, RPS25, RPS26, RPS27, RPS27A, RPS28, RPS29, RPS3, RPS3A, RPS4X, RPS5, RPS6, RPS7, RPS8, RPS9, S100A11, S100A9, S100P, SAA1, SAMD9, SAMD9L, SAT1, SCNN1A, SELENBP1, SELENOH, SELENOK, SELENOP, SEPTIN9, SERPINA1, SERPINB6, SERTAD1, SH3GLB1, SHROOM3, SKIL, SLC25A37, SLC25A39, SLC25A6, SLC26A2, SLC39A4, SLC39A5, SLC40A1, SLC6A14, SLC6A8, SLIRP, SNORC, SNRPD2, SPINK1, SPINK5, SQSTM1, STAT3, STK24, SULT1A1, TAP1, TAPBP, TCF7L2, TCIRG1, TDP2, TFF1, TIMM10, TIMM13, TIMP1, TMA7, TMC5, TMED2, TMEM141, TNFSF10, TNIP3, TNNC2, TOB1, TOMM40, TOMM7, TP53I3, TPM4, TRIM25, TRIM31, TST, TUBB4B, TUFM, TYMP, UNC13D, UQCC2, UQCR10, UQCRQ, VSIG2, XAF1, XDH, XIAP, YBX1, ZBTB7A, ZDHHC24, ZG16, ZNF165

Column: mmc8.xlsx-EEC_cells-Unnamed_0
Genes (194): ABCC5, AK1, AMN, APOL1, APOL6, AQP8, AREG, ARHGAP5, ARPC5, ASS1, BBLN, BIRC3, CA1, CA7, CASP1, CCL15, CD74, CDX1, CEACAM1, CEACAM6, CHGA, CHGB, CKB, CLCA4, CLIC5, CPE, CRIP1, CRYBA2, DDIT3, DHDDS, DMBT1, DNAJB11, DNAJB4, DNAJC12, DUOX2, DUOXA2, DYNLT3, EEF1D, EIF3J, FABP1, FABP5, FBLIM1, FCGBP, FCGRT, FNDC3B, GCNT3, GDF15, GNG12, GPT, GSDMD, GSKIP, GUCA2A, GUCA2B, H2AJ, H2AZ1, HERPUD1, HES1, HK2, HLA-B, HLA-C, HLA-DPA1, HLA-DQB1, HLA-DRA, HLA-DRB1, HLA-E, HLA-F, HM13, HMGCS2, HSD17B12, HSD17B2, HSP90AB1, HSPA6, HSPB1, ID3, IFI27, IFI6, IFITM2, IFITM3, IL18, INSL5, IRF1, ISG15, ITGB4, KCTD12, KLF4, LCN2, LRP10, MARVELD3, MSLN, MT-ND4L, MT1E, MT1F, MT1G, MT1H, MT1M, MT1X, MT2A, MUC1, MUC12, MYO15B, MYO6, MYO7B, NACA, NOP53, NOS2, NPW, NUCLEOLIN, OCIAD1, OLFM4, PAM, PCSK1, PDCD6IP, PDGFA, PHLDA2, PI3, PITPNM1, PLA2G2A, PLAAT4, PLAC8, PLEC, POLR2I, PRAP1, PSAP, PSMB9, PSME2, PTPRN, PYY, QPCT, RAB3B, RASSF6, REG1A, REG4, RGS2, RNF213, RNPEP, RPL17, RPL22, RPL27, RPL30, RPL31, RPL36A, RPL38, RPL39, RPS10, RPS17, RPS21, RPS25, RPS29, RPS3A, RPS5, RSAD2, SAMD9, SAMD9L, SCG5, SCNN1A, SELENOK, SELENOP, SERPINB1, SERPINB6, SIL1, SLC39A5, SLC40A1, SLC6A8, SNRPN, SPINK1, SPINK4, SPINK5, SRSF2, SRSF7, SYT13, TAP1, TAPBP, TCIRG1, TFF1, TIMP1, TKT, TMC5, TNFRSF12A, TNFSF10, TNIP3, TNNC2, TOM1L2, TP53I3, TPH1, TPRN, TRIM31, TUBA1A, TUBB4B, TUSC3, TXNRD1, TYMP, UGP2, YBX1, ZNF165
